Gene lists read by software from the paper's tables and supplementary files (Rummagene). Names were converted to human gene symbols, whatever the organism studied; row order is not kept.

Genes (24): BAG3 BCL9L E2F7 EXTL3 HECW2 HSPA1A HSPA5 IVNS1ABP LDLR LRP2BP MANF MT-ND4 MT-ND4L PLIN3 RND3 SRF SYNPO THBD TMEM116 TSLP TUBA1A TXNIP UBTF XBP1
Column: DataSheet_1.docx-1-Gene_symbol
Caption: The names of the repository/repositories and accession number(s) can be found in the article/ **Supplementary Material**  Click here for additional data file

Genes (27): ABL1 ADAM19 AP1B1 B3GAT3 CDC42EP1 CDK2 CETN3 CLHC1 DNAH10 EPHA7 ERMP1 EXTL3 GLT8D1 GRIN2A HERPUD1 KLHL21 MFSD1 PITPNC1 PLXNA2 SYNE1 TRIM62 TTN TUBA1C UBE2J2 VPS13C ZBTB41 ZNF26
Column: DataSheet_1.docx-3-UCSC_gene_name
Caption: The names of the repository/repositories and accession number(s) can be found in the article/ **Supplementary Material**  Click here for additional data file

Paper: PMC8187939
